Paper: PMC8855362
Gene lists read by software from the paper's tables and supplementary files (Rummagene). Names were converted to human gene symbols, whatever the organism studied; row order is not kept.

Column: fimmu-12-811351.nxml--Gene
Caption: factor-like family member 4 (IGL4) and immunoglobulin kappa variable 1-5 (IGKV1-5) were increased ( **Table 3**)  List of the top 14 protein biomarkers identified by OPLS-DA which outperform OCGB for discriminating between CDMS and Controls ranked from highest to lowest AUCCCN5CCDC80IGFL4NTN1IGKV1-5IGHG1IL23ANPNTVWFDKK4ERP44ERBB3SOSTCBR3
Genes (12): CBR3, CCDC80, CCN5, DKK4, ERBB3, ERP44, IGFL4, IL23A, NPNT, NTN1, SOST, VWF
